Paper: PMC13535836
Source: Rummagene, which extracts columns of genes from supplementary tables. Genes are given as human symbols even where the study used another organism, and not in the table's order.

Column: v1.xml-TABLE_1-Gene; CTM2-16-e70802-s001.docx-1-Gene
Genes (6): DVL2, AXIN2, CCND1, FOXK2, FOXK1, MYC
